Paper: PMC13494016
Source: Rummagene, which extracts columns of genes from supplementary tables. Genes are given as human symbols even where the study used another organism, and not in the table's order.

Column: 41467_2026_75696_MOESM7_ESM.xlsx-Figure_5-Unnamed_0
Genes (31): AMBRA1 ATG10 ATG101 ATG13 ATG16L1 ATG16L2 ATG4C ATG4D ATG5 ATG7 ATG9A C9orf72 CALCOCO1 CCT2 CHMP2A FIG4 L1CAM MAP1LC3C NCOA4 NLRX1 NRBF2 OPTN PHB2 PIK3C3 RAB1A RB1CC1 S100A6 SMCR8 SQSTM1 STBD1 TOLLIP
